Source: Rummagene, which extracts columns of genes from supplementary tables. Genes are given as human symbols even where the study used another organism, and not in the table's order.

Genes (1570): AATF ABL1 ABT1 ABTB1 AEBP1 AEBP2 AFF1 AFF4 AHR AIP AIRE AK6 AKAP17A ALX1 ALX3 ALX4 ALYREF ANKRA2 ANKRD1 ANKRD2 ANKRD6 ANKRD7 ANKS1A ANKS3 ANKZF1 APBB1 APBB2 APC APEX1 AR ARHGAP35 ARHGEF12 ARID1A ARID1B ARID3A ARID3B ARID4A ARID4B ARID5A ARID5B ARNT ARNT2 ARX ASB4 ASB6 ASB8 ASB9 ASCC1 ASCC2 ASCC3 ASCL1 ASCL2 ASCL3 ASH1L ASH2L ASXL1 ATF1 ATF2 ATF3 ATF4 ATF5 ATF6 ATF6B ATF7 ATF7IP ATM ATOH1 ATRX BACH1 BACH2 BARD1 BARHL1 BARHL2 BARX1 BARX2 BATF BATF3 BAZ1A BAZ1B BAZ2B BBC3 BBX BCL11A BCL11B BCL3 BCL6 BCL6B BCLAF1 BCOR BDP1 BHLHA15 BHLHE22 BHLHE23 BHLHE40 BHLHE41 BIN1 BLZF1 BMAL1 BMAL2 BMI1 BPTF BRCA1 BRCA2 BRD1 BRD7 BRD8 BRDT BRF1 BRIP1 BRWD1 BSX BTAF1 BTF3 BTG1 BTG2 C1D CALCOCO1 CAVIN1 CBFA2T2 CBFA2T3 CBFB CBX3 CBX4 CBX5 CBX6 CBX7 CBX8 CCDC6 CDC5L CDCA7L CDX1 CDX2 CDX4 CEBPA CEBPB CEBPD CEBPE CEBPG CEBPZ CELF3 CENPB CENPK CERS2 CHAF1A CHD1 CHD4 CHD8 CIC CIITA CITED1 CITED2 CITED4 CLASRP CLOCK CNBP CNOT2 CNOT3 CNOT4 CNOT6 CNOT7 CNOT8 CNTRL COIL COP1 COPS2 COPS5 CPEB1 CRABP2 CREB1 CREB3 CREB3L1 CREB3L2 CREB3L3 CREB3L4 CREB5 CREBBP CREBZF CREG1 CREM CRTC1 CRX CRY1 CSDE1 CSRP2 CSRP3 CTBP1 CTCF CTCFL CTDP1 CTDSPL CTNNB1 CTNNBIP1 CTNNBL1 CTR9 CUX1 CUX2 CXXC1 DAB2 DACH1 DACH2 DAXX DAZAP2 DBP DBX1 DBX2 DCP1A DDB1 DDB2 DDIT3 DDX20 DDX5 DDX54 DEAF1 DEDD DEDD2 DEK DENND4A DHX38 DLX1 DLX2 DLX3 DLX4 DLX5 DLX6 DMAP1 DMBX1 DMRT1 DMRT2 DMRT3 DMRTA1 DMRTA2 DMRTB1 DMRTC2 DMTF1 DNAJC2 DNMT1 DNMT3A DNMT3L DOT1L DPF1 DPF2 DPRX DR1 DRAP1 DRGX DTX1 DUX4 DUXA E2F1 E2F2 E2F3 E2F4 E2F5 E2F6 E2F7 E2F8 E4F1 EAF1 EAPP EBF1 ECD EDF1 EED EEF1A1 EGR1 EGR2 EGR3 EGR4 EHF EHMT1 EHMT2 EIF2AK2 EIF5B ELAVL2 ELF1 ELF2 ELF3 ELF4 ELF5 ELK1 ELK3 ELK4 ELL ELL2 ELL3 ELOA ELOA2 ELOB ELOC EMX1 EMX2 EN1 EN2 ENO1 EOMES EP300 EP400 EPAS1 EPC1 ERCC2 ERCC3 ERCC6 ERCC8 ERF ERG ESPL1 ESR1 ESR2 ESRRA ESRRB ESRRG ESX1 ETS1 ETS2 ETV1 ETV2 ETV3 ETV4 ETV5 ETV6 ETV7 EVX1 EVX2 EWSR1 EYA2 EYA3 EYA4 EZH1 EZH2 FBXO7 FEV FHL2 FHL5 FIGLA FIZ1 FLI1 FMR1 FOS FOSB FOSL1 FOSL2 FOXA1 FOXA2 FOXA3 FOXB1 FOXC1 FOXC2 FOXD1 FOXD2 FOXD3 FOXE1 FOXF1 FOXF2 FOXG1 FOXH1 FOXI1 FOXJ1 FOXJ2 FOXJ3 FOXK1 FOXK2 FOXL1 FOXL2 FOXM1 FOXN1 FOXN3 FOXN4 FOXO1 FOXO3 FOXO3B FOXO4 FOXO6 FOXP1 FOXP2 FOXP3 FOXP4 FOXQ1 FOXS1 FUBP1 FUBP3 FUS FXR1 FXR2 GABPA GABPB1 GATA1 GATA2 GATA3 GATA4 GATA5 GATA6 GATAD2A GATAD2B GBX1 GBX2 GCFC2 GCM1 GCM2 GFI1 GFI1B GLI1 GLI2 GLI3 GLIS1 GLIS2 GLIS3 GMEB1 GMEB2 GRHL1 GSC GSC2 GSX1 GSX2 GTF2A1 GTF2A1L GTF2A2 GTF2B GTF2E1 GTF2E2 GTF2F1 GTF2F2 GTF2H1 GTF2H2 GTF2H3 GTF2H4 GTF2I GTF2IRD1 GTF3A GTF3C1 GTF3C2 GTF3C3 GTF3C4 GTF3C5 GZF1 H1-0 H1-2 H1-4 H1-5 H2BC11 H2BC15 H2BC21 H2BC3 H2BC5 H2BC8 HABP4 HAND1 HAND2 HAX1 HBP1 HCFC1 HCLS1 HDAC1 HDAC10 HDAC11 HDAC2 HDAC3 HDAC4 HDAC5 HDAC7 HDAC8 HDAC9 HDGF HDX HELZ HERPUD1 HES1 HES5 HES6 HES7 HESX1 HEXIM1 HEY1 HEY2 HEYL HHEX HIC1 HIC2 HIF1A HIF1AN HIF3A HINFP HIPK2 HIRA HIVEP1 HIVEP2 HIVEP3 HLF HLTF HLX HMBOX1 HMG20A HMG20B HMGA1 HMGA2 HMGB2 HMGN1 HMGN2 HMGN3 HMGXB4 HMX1 HMX2 HMX3 HNF1A HNF1B HNF4A HNF4G HNRNPAB HNRNPD HNRNPK HNRNPR HNRNPUL1 HOPX HOXA1 HOXA10 HOXA11 HOXA13 HOXA2 HOXA3 HOXA4 HOXA5 HOXA6 HOXA7 HOXA9 HOXB1 HOXB13 HOXB2 HOXB3 HOXB4 HOXB5 HOXB6 HOXB7 HOXB8 HOXB9 HOXC10 HOXC11 HOXC12 HOXC13 HOXC4 HOXC5 HOXC6 HOXC8 HOXC9 HOXD1 HOXD10 HOXD11 HOXD12 HOXD13 HOXD3 HOXD4 HOXD8 HOXD9 HR HSBP1 HSF1 HSF2 HSF2BP HSF4 HTATIP2 HTATSF1 HTT ID1 ID2 ID3 ID4 IFI16 IGHMBP2 IKBKB IKBKG IKZF1 IKZF2 IKZF3 ILF2 ILF3 ING1 ING2 ING3 ING4 ING5 INSM1 IRF1 IRF2 IRF2BP1 IRF3 IRF4 IRF5 IRF6 IRF7 IRF8 IRF9 IRX2 IRX3 IRX4 IRX5 IRX6 ISL1 ISL2 ISX ITGB2 IVNS1ABP JARID2 JAZF1 JDP2 JMJD1C JMY JUN JUNB JUND JUP KAT2B KAT5 KAT6A KAT6B KAT7 KCNIP3 KDM2A KDM4B KDM4C KDM5A KDM5B KDM5D KHDRBS1 KHDRBS2 KHSRP KLF1 KLF10 KLF11 KLF12 KLF13 KLF15 KLF16 KLF2 KLF3 KLF4 KLF5 KLF6 KLF7 KLF8 KLF9 KNTC1 L3MBTL1 L3MBTL2 LBX2 LCOR LDB1 LDB2 LEF1 LHX1 LHX2 LHX3 LHX4 LHX5 LHX6 LHX8 LHX9 LIMD1 LIN28A LMO1 LMO2 LMO3 LMO4 LMX1A LMX1B LRRFIP1 LYL1 LZTR1 LZTS1 MAF MAF1 MAFA MAFB MAFF MAFG MAFK MAML1 MAML3 MAPK1 MAPK11 MAPK12 MAPK13 MAPK14 MAPK3 MATR3 MAX MAZ MBD1 MBD2 MBD3 MBD3L1 MCM2 MCM3 MCM4 MCM5 MCM6 MCM7 MCM8 MDM4 MECOM MECP2 MED1 MED12 MED13 MED14 MED15 MED16 MED17 MED20 MED21 MED23 MED26 MED27 MED30 MED31 MED4 MED6 MED7 MED8 MEF2A MEF2C MEF2D MEIS1 MEIS2 MEIS3 MEN1 MEOX1 MEOX2 MESP1 MGA MIF MIS18BP1 MITF MIXL1 MLLT1 MLLT10 MLLT3 MLLT6 MLX MLXIP MLXIPL MMS19 MNDA MNT MNX1 MPHOSPH8 MRTFA MRTFB MSC MSX1 MSX2 MTA1 MTA2 MTA3 MTF1 MTF2 MXD1 MXD3 MXD4 MXI1 MYB MYBBP1A MYBL1 MYBL2 MYC MYCBP MYCN MYEF2 MYF5 MYF6 MYOCD MYOD1 MYOG MYT1 MZF1 NAA15 NAB1 NAB2 NANOG NAP1L4 NCOA1 NCOA2 NCOA3 NCOA4 NCOA5 NCOA6 NCOR1 NCOR2 NDN NEIL2 NELFB NELFCD NEUROD1 NEUROD2 NEUROD6 NEUROG1 NEUROG2 NEUROG3 NF1 NFAT5 NFATC1 NFATC2 NFATC3 NFATC4 NFE2 NFE2L1 NFE2L2 NFE2L3 NFIA NFIB NFIC NFIL3 NFIX NFKB1 NFKB2 NFKBIA NFKBIB NFKBIZ NFRKB NFX1 NFYA NFYB NFYC NHLH1 NHLH2 NKD2 NKRF NKX1-1 NKX1-2 NKX2-1 NKX2-2 NKX2-3 NKX2-4 NKX2-5 NKX2-6 NKX2-8 NKX3-1 NKX3-2 NKX6-1 NKX6-2 NKX6-3 NME1-NME2 NMI NOBOX NONO NOTCH2 NOTCH3 NOTCH4 NOTO NPAS1 NPAS2 NPAS3 NPM1 NR0B1 NR0B2 NR1D1 NR1D2 NR1H2 NR1H3 NR1H4 NR1I2 NR1I3 NR2C1 NR2C2 NR2E1 NR2E3 NR2F1 NR2F2 NR2F6 NR3C1 NR3C2 NR4A1 NR4A2 NR4A3 NR5A1 NR5A2 NR6A1 NRBF2 NRF1 NRIP1 NRL NSD1 NSD2 NUPR1 OLIG1 OLIG2 OLIG3 ONECUT1 ONECUT2 ONECUT3 ORC2 OSR1 OSR2 OTP OTX1 OTX2 PA2G4 PAPOLA PARN PARP1 PATZ1 PAWR PAX1 PAX2 PAX3 PAX4 PAX5 PAX6 PAX7 PAX8 PAX9 PBRM1 PBX1 PBX2 PBX3 PBXIP1 PCBD1 PCBD2 PCGF2 PCGF6 PDCD11 PDLIM1 PDLIM4 PDX1 PEG3 PER1 PER2 PER3 PGR PHB2 PHF1 PHF10 PHF12 PHF21A PHF23 PHOX2A PHOX2B PIAS1 PIAS2 PIAS3 PIAS4 PIR PITX1 PITX2 PITX3 PKNOX1 PKNOX2 PLAG1 PLAGL1 PLAGL2 PLRG1 PML PMS1 PNN PNRC2 POLR1A POLR1B POLR1C POLR1D POLR1E POLR1H POLR2A POLR2B POLR2C POLR2D POLR2E POLR2F POLR2G POLR2H POLR2I POLR2J POLR2K POLR2L POLR3A POLR3C POLR3D POLR3E POLR3F POLR3H POU1F1 POU2AF1 POU2F1 POU2F2 POU2F3 POU3F1 POU3F2 POU3F3 POU3F4 POU4F1 POU4F2 POU4F3 POU5F1 POU5F1B POU6F1 POU6F2 PPARA PPARD PPARG PPARGC1A PPARGC1B PQBP1 PRDM1 PRDM14 PRDM16 PRDM2 PRDM4 PREB PROP1 PROX1 PRP4K PRRX1 PRRX2 PSIP1 PTEN PTF1A PTMA PTTG1 PURA PWP1 PYGO1 PYGO2 RAD51 RAD51B RAD54B RAI1 RAI14 RARA RARB RARG RAX RAX2 RB1 RB1CC1 RBAK RBBP4 RBBP7 RBCK1 RBFOX2 RBL1 RBL2 RBM14 RBM39 RBM7 RBMX RBMXL2 RBPJ RBPJL RCOR2 REL RELA RELB RERE REST REXO4 RFC1 RFX1 RFX2 RFX3 RFX4 RFX5 RFX6 RFX7 RFXANK RFXAP RGS14 RHOXF1 RHOXF2 RING1 RLF RLIM RNF14 RNF141 RNF19A RNF2 RNF4 RNPS1 RORA RORB RORC RREB1 RSF1 RUNX1 RUNX1T1 RUNX2 RUNX3 RUVBL1 RUVBL2 RXRA RXRB RXRG RYBP SAFB SAFB2 SALL1 SALL2 SALL3 SALL4 SAP18 SAP30 SAP30BP SATB1 SATB2 SCAF1 SCAND1 SCMH1 SCRT1 SCRT2 SEC14L2 SERTAD1 SERTAD2 SERTAD3 SETBP1 SF1 SFMBT1 SFPQ SHOX SHOX2 SHPRH SIM1 SIM2 SIN3A SIN3B SIRT1 SIRT2 SIRT3 SIRT7 SIX1 SIX2 SIX3 SIX4 SIX5 SIX6 SKI SKIL SLA2 SLC2A4RG SMAD1 SMAD2 SMAD3 SMAD4 SMAD5 SMAD6 SMAD7 SMAD9 SMARCA1 SMARCA2 SMARCA4 SMARCA5 SMARCB1 SMARCC1 SMARCC2 SMARCD1 SMARCD2 SMARCD3 SMARCE1 SMURF2 SMYD1 SNAI1 SNAI2 SNAPC1 SNAPC2 SNAPC3 SNAPC4 SNAPC5 SND1 SNIP1 SNRPB SNRPD1 SNW1 SOS1 SOS2 SOX1 SOX10 SOX11 SOX12 SOX13 SOX14 SOX15 SOX17 SOX18 SOX2 SOX21 SOX3 SOX30 SOX4 SOX5 SOX6 SOX7 SOX8 SOX9 SP1 SP100 SP110 SP140 SP2 SP3 SP4 SP7 SP8 SPDEF SPEN SPI1 SPIB SPIC SPZ1 SRCAP SREBF1 SREBF2 SRF SRRM1 SRSF1 SRSF10 SRSF2 SRSF3 SRSF5 SRSF6 SRSF8 SRSF9 SRY SS18L1 SSB SSBP2 SSBP3 SSBP4 SSRP1 SSX2 SSX3 SSX4 STAT1 STAT2 STAT3 STAT4 STAT5A STAT5B STAT6 SUB1 SUFU SUGP1 SUGP2 SUPT16H SUPT3H SUPT4H1 SUPT5H SUPT7L SUV39H2 SUZ12 TADA2A TADA3 TAF1 TAF10 TAF11 TAF12 TAF13 TAF15 TAF1A TAF1B TAF1C TAF1L TAF4 TAF4B TAF5 TAF6 TAF6L TAF7 TAF9 TAF9B TAL1 TAL2 TARBP2 TARDBP TAX1BP3 TBL1X TBP TBPL1 TBR1 TBX1 TBX15 TBX19 TBX2 TBX20 TBX21 TBX3 TBX4 TBX5 TBXT TCEA1 TCEA2 TCEAL1 TCERG1 TCF12 TCF19 TCF20 TCF21 TCF3 TCF4 TCF7 TCF7L1 TCF7L2 TCFL5 TCOF1 TEAD1 TEAD2 TEAD3 TEAD4 TEF TFAP2A TFAP2B TFAP2C TFAP2E TFAP4 TFCP2 TFCP2L1 TFDP1 TFDP2 TFDP3 TFE3 TFEB TFEC TFPT TGFB1I1 TGIF1 TGIF2 TGIF2LX THAP7 THRA THRAP3 THRB TIAL1 TIMELESS TLE1 TLE2 TLE3 TLE5 TLX1 TLX2 TLX3 TMF1 TNFAIP3 TOB1 TOE1 TOP2B TOPORS TOX2 TOX4 TP53 TP53BP1 TP63 TP73 TRERF1 TRIB3 TRIM16 TRIM21 TRIM22 TRIM24 TRIM25 TRIM27 TRIM28 TRIM29 TRIM31 TRIM32 TRIM33 TRIM5 TRIP11 TRIP13 TRIP4 TRIP6 TRPS1 TRRAP TSC22D1 TSC22D3 TSC22D4 TSG101 TTF2 TWIST1 TWIST2 UBE2K UBN1 UBP1 UBTF UHRF1 UIMC1 UNCX UPF1 URI1 USF1 USF2 UTF1 VAX1 VAX2 VDR VENTX VEZF1 VGLL1 VGLL2 VHL VSX1 VSX2 WBP11 WT1 WWP1 WWTR1 XAB2 XBP1 XPC XRCC3 XRCC5 XRCC6 YAF2 YBX1 YEATS4 YTHDC1 YY1 YY2 ZBED1 ZBTB11 ZBTB12 ZBTB14 ZBTB16 ZBTB17 ZBTB18 ZBTB2 ZBTB22 ZBTB24 ZBTB25 ZBTB3 ZBTB32 ZBTB33 ZBTB38 ZBTB43 ZBTB45 ZBTB48 ZBTB49 ZBTB5 ZBTB6 ZBTB7A ZBTB7B ZBTB7C ZDHHC16 ZDHHC6 ZDHHC7 ZEB1 ZEB2 ZFHX3 ZFP2 ZFP36 ZFP36L1 ZFP64 ZFP91 ZFPL1 ZFPM1 ZFPM2 ZFX ZHX1 ZHX2 ZHX3 ZIC1 ZIC2 ZIC3 ZIC4 ZKSCAN3 ZMYM2 ZMYND11 ZNF10 ZNF101 ZNF107 ZNF136 ZNF142 ZNF143 ZNF146 ZNF148 ZNF155 ZNF160 ZNF165 ZNF174 ZNF175 ZNF197 ZNF20 ZNF202 ZNF205 ZNF208 ZNF217 ZNF219 ZNF224 ZNF227 ZNF232 ZNF239 ZNF24 ZNF250 ZNF263 ZNF267 ZNF274 ZNF276 ZNF277 ZNF281 ZNF282 ZNF287 ZNF300 ZNF334 ZNF335 ZNF337 ZNF33A ZNF341 ZNF35 ZNF350 ZNF354A ZNF382 ZNF383 ZNF384 ZNF396 ZNF397 ZNF398 ZNF408 ZNF41 ZNF410 ZNF417 ZNF423 ZNF426 ZNF439 ZNF44 ZNF440 ZNF444 ZNF446 ZNF451 ZNF461 ZNF467 ZNF471 ZNF473 ZNF488 ZNF496 ZNF510 ZNF524 ZNF557 ZNF558 ZNF559 ZNF580 ZNF581 ZNF585B ZNF587 ZNF589 ZNF592 ZNF593 ZNF628 ZNF638 ZNF639 ZNF646 ZNF652 ZNF653 ZNF655 ZNF670 ZNF675 ZNF679 ZNF689 ZNF691 ZNF7 ZNF707 ZNF709 ZNF713 ZNF74 ZNF740 ZNF75A ZNF76 ZNF764 ZNF784 ZNF8 ZNF83 ZNF91 ZNFX1 ZNHIT3 ZRANB2 ZSCAN16 ZSCAN21 ZSCAN26 ZSCAN4
Column: Table_9.XLSX-Sheet1-TF
Caption: Click here for additional data file

Genes (1570): AATF ABL1 ABT1 ABTB1 AEBP1 AEBP2 AFF1 AFF4 AHR AIP AIRE AKAP17A ALX1 ALX3 ALX4 ALYREF ANKRA2 ANKRD1 ANKRD2 ANKRD6 ANKRD7 ANKS1A ANKS3 ANKZF1 APBB1 APBB2 APC APEX1 AR ARHGAP35 ARHGEF12 ARID1A ARID1B ARID3A ARID3B ARID4A ARID4B ARID5A ARID5B ARNT ARNT2 ARX ASB4 ASB6 ASB8 ASB9 ASCC1 ASCC2 ASCC3 ASCL1 ASCL2 ASCL3 ASH1L ASH2L ASXL1 ATF1 ATF2 ATF3 ATF4 ATF5 ATF6 ATF6B ATF7 ATF7IP ATM ATOH1 ATRX BACH1 BACH2 BARD1 BARHL1 BARHL2 BARX1 BARX2 BATF BATF3 BAZ1A BAZ1B BAZ2B BBC3 BBX BCL11A BCL11B BCL3 BCL6 BCL6B BCLAF1 BCOR BDP1 BHLHA15 BHLHE22 BHLHE23 BHLHE40 BHLHE41 BIN1 BLZF1 BMAL1 BMAL2 BMI1 BORCS8-MEF2B BPTF BRCA1 BRCA2 BRD1 BRD7 BRD8 BRDT BRF1 BRIP1 BRWD1 BSX BTAF1 BTF3 BTG1 BTG2 C1D CALCOCO1 CAVIN1 CBFA2T2 CBFA2T3 CBFB CBX3 CBX4 CBX5 CBX6 CBX7 CBX8 CCDC6 CDC5L CDCA7L CDX1 CDX2 CDX4 CEBPA CEBPB CEBPD CEBPE CEBPG CEBPZ CELF3 CENPB CENPK CERS2 CHAF1A CHD1 CHD4 CHD8 CIC CIITA CITED1 CITED2 CITED4 CLASRP CLOCK CNBP CNOT2 CNOT3 CNOT4 CNOT6 CNOT7 CNOT8 CNTRL COIL COP1 COPS2 COPS5 CPEB1 CRABP2 CREB1 CREB3 CREB3L1 CREB3L2 CREB3L3 CREB3L4 CREB5 CREBBP CREBZF CREG1 CREM CRTC1 CRX CRY1 CSDE1 CSRP2 CSRP3 CTBP1 CTCF CTCFL CTDP1 CTDSPL CTNNB1 CTNNBIP1 CTNNBL1 CTR9 CUX1 CUX2 CXXC1 DAB2 DACH1 DACH2 DAXX DAZAP2 DBP DBX1 DBX2 DCP1A DDB1 DDB2 DDIT3 DDX20 DDX5 DDX54 DEAF1 DEDD DEDD2 DEK DENND4A DHX38 DLX1 DLX2 DLX3 DLX4 DLX5 DLX6 DMAP1 DMBX1 DMRT1 DMRT2 DMRT3 DMRTA1 DMRTA2 DMRTB1 DMRTC2 DMTF1 DNAJC2 DNMT1 DNMT3A DNMT3L DOT1L DPF1 DPF2 DPRX DR1 DRAP1 DRGX DTX1 DUX4 DUXA E2F1 E2F2 E2F3 E2F4 E2F5 E2F6 E2F7 E2F8 E4F1 EAF1 EAPP EBF1 ECD EDF1 EED EEF1A1 EGR1 EGR2 EGR3 EGR4 EHF EHMT1 EHMT2 EIF2AK2 EIF5B ELAVL2 ELF1 ELF2 ELF3 ELF4 ELF5 ELK1 ELK3 ELK4 ELL ELL2 ELL3 ELOA ELOA2 ELOB ELOC EMX1 EMX2 EN1 EN2 ENO1 EOMES EP300 EP400 EPAS1 EPC1 ERCC2 ERCC3 ERCC6 ERCC8 ERF ERG ESPL1 ESR1 ESR2 ESRRA ESRRB ESRRG ESX1 ETS1 ETS2 ETV1 ETV2 ETV3 ETV4 ETV5 ETV6 ETV7 EVX1 EVX2 EWSR1 EYA2 EYA3 EYA4 EZH1 EZH2 FBXO7 FEV FHL2 FHL5 FIGLA FIZ1 FLI1 FMR1 FOS FOSB FOSL1 FOSL2 FOXA1 FOXA2 FOXA3 FOXB1 FOXC1 FOXC2 FOXD1 FOXD2 FOXD3 FOXE1 FOXF1 FOXF2 FOXG1 FOXH1 FOXI1 FOXJ1 FOXJ2 FOXJ3 FOXK1 FOXK2 FOXL1 FOXL2 FOXM1 FOXN1 FOXN3 FOXN4 FOXO1 FOXO3 FOXO3B FOXO4 FOXO6 FOXP1 FOXP2 FOXP3 FOXP4 FOXQ1 FOXS1 FUBP1 FUBP3 FUS FXR1 FXR2 GABPA GABPB1 GATA1 GATA2 GATA3 GATA4 GATA5 GATA6 GATAD2A GATAD2B GBX1 GBX2 GCFC2 GCM1 GCM2 GFI1 GFI1B GLI1 GLI2 GLI3 GLIS1 GLIS2 GLIS3 GMEB1 GMEB2 GRHL1 GSC GSC2 GSX1 GSX2 GTF2A1 GTF2A1L GTF2A2 GTF2B GTF2E1 GTF2E2 GTF2F1 GTF2F2 GTF2H1 GTF2H2 GTF2H3 GTF2H4 GTF2I GTF2IRD1 GTF3A GTF3C1 GTF3C2 GTF3C3 GTF3C4 GTF3C5 GZF1 H1-0 H1-2 H1-4 H1-5 H2BC11 H2BC15 H2BC21 H2BC3 H2BC5 HABP4 HAND1 HAND2 HAX1 HBP1 HCFC1 HCLS1 HDAC1 HDAC10 HDAC11 HDAC2 HDAC3 HDAC4 HDAC5 HDAC7 HDAC8 HDAC9 HDGF HDX HELZ HERPUD1 HES1 HES5 HES6 HES7 HESX1 HEXIM1 HEY1 HEY2 HEYL HHEX HIC1 HIC2 HIF1A HIF1AN HIF3A HINFP HIPK2 HIRA HIVEP1 HIVEP2 HIVEP3 HLF HLTF HLX HMBOX1 HMG20A HMG20B HMGA1 HMGA2 HMGB2 HMGN1 HMGN2 HMGN3 HMGXB4 HMX1 HMX2 HMX3 HNF1A HNF1B HNF4A HNF4G HNRNPAB HNRNPD HNRNPK HNRNPR HNRNPUL1 HOMEZ HOPX HOXA1 HOXA10 HOXA11 HOXA13 HOXA2 HOXA3 HOXA4 HOXA5 HOXA6 HOXA7 HOXA9 HOXB1 HOXB13 HOXB2 HOXB3 HOXB4 HOXB5 HOXB6 HOXB7 HOXB8 HOXB9 HOXC10 HOXC11 HOXC12 HOXC13 HOXC4 HOXC5 HOXC6 HOXC8 HOXC9 HOXD1 HOXD10 HOXD11 HOXD12 HOXD13 HOXD3 HOXD4 HOXD8 HOXD9 HR HSBP1 HSF1 HSF2 HSF2BP HSF4 HTATIP2 HTATSF1 HTT ID1 ID2 ID3 ID4 IFI16 IGHMBP2 IKBKB IKBKG IKZF1 IKZF2 IKZF3 ILF2 ILF3 ING1 ING2 ING3 ING4 ING5 INSM1 IRF1 IRF2 IRF2BP1 IRF3 IRF4 IRF5 IRF6 IRF7 IRF8 IRF9 IRX2 IRX3 IRX4 IRX5 IRX6 ISL1 ISL2 ISX ITGB2 IVNS1ABP JARID2 JAZF1 JDP2 JMJD1C JMY JUN JUNB JUND JUP KAT2B KAT5 KAT6A KAT6B KAT7 KCNIP3 KDM2A KDM4B KDM4C KDM5A KDM5B KDM5D KHDRBS1 KHDRBS2 KHSRP KLF1 KLF10 KLF11 KLF12 KLF13 KLF15 KLF16 KLF2 KLF3 KLF4 KLF5 KLF6 KLF7 KLF8 KLF9 KNTC1 L3MBTL1 L3MBTL2 LBX2 LCOR LDB1 LDB2 LEF1 LHX1 LHX2 LHX3 LHX4 LHX5 LHX6 LHX8 LHX9 LIMD1 LIN28A LMO1 LMO2 LMO3 LMO4 LMX1A LMX1B LRRFIP1 LYL1 LZTR1 LZTS1 MAF MAF1 MAFA MAFB MAFF MAFG MAFK MAML1 MAML3 MAPK1 MAPK11 MAPK12 MAPK13 MAPK14 MAPK3 MATR3 MAX MAZ MBD1 MBD2 MBD3 MBD3L1 MCM2 MCM3 MCM4 MCM5 MCM6 MCM7 MCM8 MDM4 MECOM MECP2 MED1 MED12 MED13 MED14 MED15 MED16 MED17 MED20 MED21 MED23 MED26 MED27 MED30 MED31 MED4 MED6 MED7 MED8 MEF2A MEF2C MEF2D MEIS1 MEIS2 MEIS3 MEN1 MEOX1 MEOX2 MESP1 MGA MIF MIS18BP1 MITF MIXL1 MLLT1 MLLT10 MLLT3 MLLT6 MLX MLXIP MLXIPL MMS19 MNDA MNT MNX1 MPHOSPH8 MRTFA MRTFB MSC MSX1 MSX2 MTA1 MTA2 MTA3 MTF1 MTF2 MXD1 MXD3 MXD4 MXI1 MYB MYBBP1A MYBL1 MYBL2 MYC MYCBP MYCN MYEF2 MYF5 MYF6 MYOCD MYOD1 MYOG MYT1 MZF1 NAA15 NAB1 NAB2 NANOG NAP1L4 NCOA1 NCOA2 NCOA3 NCOA4 NCOA5 NCOA6 NCOR1 NCOR2 NDN NEIL2 NELFB NELFCD NEUROD1 NEUROD2 NEUROD6 NEUROG1 NEUROG2 NEUROG3 NF1 NFAT5 NFATC1 NFATC2 NFATC3 NFATC4 NFE2 NFE2L1 NFE2L2 NFE2L3 NFIA NFIB NFIC NFIL3 NFIX NFKB1 NFKB2 NFKBIA NFKBIB NFKBIZ NFRKB NFX1 NFYA NFYB NFYC NHLH1 NHLH2 NKD2 NKRF NKX1-1 NKX1-2 NKX2-1 NKX2-2 NKX2-3 NKX2-4 NKX2-5 NKX2-6 NKX2-8 NKX3-1 NKX3-2 NKX6-1 NKX6-2 NKX6-3 NME2 NMI NOBOX NONO NOTCH2 NOTCH3 NOTCH4 NOTO NPAS1 NPAS2 NPAS3 NPM1 NR0B1 NR0B2 NR1D1 NR1D2 NR1H2 NR1H3 NR1H4 NR1I2 NR1I3 NR2C1 NR2C2 NR2E1 NR2E3 NR2F1 NR2F2 NR2F6 NR3C1 NR3C2 NR4A1 NR4A2 NR4A3 NR5A1 NR5A2 NR6A1 NRBF2 NRF1 NRIP1 NRL NSD1 NSD2 NUPR1 OLIG1 OLIG2 OLIG3 ONECUT1 ONECUT2 ONECUT3 ORC2 OSR1 OSR2 OTP OTX1 OTX2 PA2G4 PAPOLA PARN PARP1 PATZ1 PAWR PAX1 PAX2 PAX3 PAX4 PAX5 PAX6 PAX7 PAX8 PAX9 PBRM1 PBX1 PBX2 PBX3 PBXIP1 PCBD1 PCBD2 PCGF2 PCGF6 PDCD11 PDLIM1 PDLIM4 PDX1 PEG3 PER1 PER2 PER3 PGR PHB2 PHF1 PHF10 PHF12 PHF21A PHF23 PHOX2A PHOX2B PIAS1 PIAS2 PIAS3 PIAS4 PIR PITX1 PITX2 PITX3 PKNOX1 PKNOX2 PLAG1 PLAGL1 PLAGL2 PLRG1 PML PMS1 PNN PNRC2 POLR1A POLR1B POLR1C POLR1D POLR1E POLR1H POLR2A POLR2B POLR2C POLR2D POLR2E POLR2F POLR2G POLR2H POLR2I POLR2J POLR2K POLR2L POLR3A POLR3C POLR3D POLR3E POLR3F POLR3H POU1F1 POU2AF1 POU2F1 POU2F2 POU2F3 POU3F1 POU3F2 POU3F3 POU3F4 POU4F1 POU4F2 POU4F3 POU5F1 POU5F1B POU6F1 POU6F2 PPARA PPARD PPARG PPARGC1A PPARGC1B PQBP1 PRDM1 PRDM14 PRDM16 PRDM2 PRDM4 PREB PROP1 PROX1 PRP4K PRRX1 PRRX2 PSIP1 PTEN PTF1A PTMA PTTG1 PURA PWP1 PYGO1 PYGO2 RAD51 RAD51B RAD54B RAI1 RAI14 RARA RARB RARG RAX RAX2 RB1 RB1CC1 RBAK RBBP4 RBBP7 RBCK1 RBFOX2 RBL1 RBL2 RBM14 RBM39 RBM7 RBMX RBMXL2 RBPJ RBPJL RCOR2 REL RELA RELB RERE REST REXO4 RFC1 RFX1 RFX2 RFX3 RFX4 RFX5 RFX6 RFX7 RFXANK RFXAP RGS14 RHOXF1 RHOXF2 RING1 RLF RLIM RNF14 RNF141 RNF19A RNF2 RNF4 RNPS1 RORA RORB RORC RREB1 RSF1 RUNX1 RUNX1T1 RUNX2 RUNX3 RUVBL1 RUVBL2 RXRA RXRB RXRG RYBP SAFB SAFB2 SALL1 SALL2 SALL3 SALL4 SAP18 SAP30 SAP30BP SATB1 SATB2 SCAF1 SCAND1 SCMH1 SCRT1 SCRT2 SEC14L2 SERTAD1 SERTAD2 SERTAD3 SETBP1 SF1 SFMBT1 SFPQ SHOX SHOX2 SHPRH SIM1 SIM2 SIN3A SIN3B SIRT1 SIRT2 SIRT3 SIRT7 SIX1 SIX2 SIX3 SIX4 SIX5 SIX6 SKI SKIL SLA2 SLC2A4RG SMAD1 SMAD2 SMAD3 SMAD4 SMAD5 SMAD6 SMAD7 SMAD9 SMARCA1 SMARCA2 SMARCA4 SMARCA5 SMARCB1 SMARCC1 SMARCC2 SMARCD1 SMARCD2 SMARCD3 SMARCE1 SMURF2 SMYD1 SNAI1 SNAI2 SNAPC1 SNAPC2 SNAPC3 SNAPC4 SNAPC5 SND1 SNIP1 SNRPB SNRPD1 SNW1 SOS1 SOS2 SOX1 SOX10 SOX11 SOX12 SOX13 SOX14 SOX15 SOX17 SOX18 SOX2 SOX21 SOX3 SOX30 SOX4 SOX5 SOX6 SOX7 SOX8 SOX9 SP1 SP100 SP110 SP140 SP2 SP3 SP4 SP7 SP8 SPDEF SPEN SPI1 SPIB SPIC SPZ1 SRCAP SREBF1 SREBF2 SRF SRRM1 SRSF1 SRSF10 SRSF2 SRSF3 SRSF5 SRSF6 SRSF8 SRSF9 SRY SS18L1 SSB SSBP2 SSBP3 SSBP4 SSRP1 SSX2 SSX3 SSX4 STAT1 STAT2 STAT3 STAT4 STAT5A STAT5B STAT6 SUB1 SUFU SUGP1 SUGP2 SUPT16H SUPT3H SUPT4H1 SUPT5H SUPT7L SUV39H2 SUZ12 TADA2A TADA3 TAF1 TAF10 TAF11 TAF12 TAF13 TAF15 TAF1A TAF1B TAF1C TAF1L TAF4 TAF4B TAF5 TAF6 TAF6L TAF7 TAF9 TAF9B TAL1 TAL2 TARBP2 TARDBP TAX1BP3 TBL1X TBP TBPL1 TBR1 TBX1 TBX15 TBX19 TBX2 TBX20 TBX21 TBX3 TBX4 TBX5 TBXT TCEA1 TCEA2 TCEAL1 TCERG1 TCF12 TCF19 TCF20 TCF21 TCF3 TCF4 TCF7 TCF7L1 TCF7L2 TCFL5 TCOF1 TEAD1 TEAD2 TEAD3 TEAD4 TEF TFAP2A TFAP2B TFAP2C TFAP2E TFAP4 TFCP2 TFCP2L1 TFDP1 TFDP2 TFDP3 TFE3 TFEB TFEC TFPT TGFB1I1 TGIF1 TGIF2 TGIF2LX THAP7 THRA THRAP3 THRB TIAL1 TIMELESS TLE1 TLE2 TLE3 TLE5 TLX1 TLX2 TLX3 TMF1 TNFAIP3 TOB1 TOE1 TOP2B TOPORS TOX2 TOX4 TP53 TP53BP1 TP63 TP73 TRERF1 TRIB3 TRIM16 TRIM21 TRIM22 TRIM24 TRIM25 TRIM27 TRIM28 TRIM29 TRIM31 TRIM32 TRIM33 TRIM5 TRIP11 TRIP13 TRIP4 TRIP6 TRPS1 TRRAP TSC22D1 TSC22D3 TSC22D4 TSG101 TTF2 TWIST1 TWIST2 UBE2K UBN1 UBP1 UBTF UHRF1 UIMC1 UNCX UPF1 URI1 USF1 USF2 UTF1 VAX1 VAX2 VDR VENTX VEZF1 VGLL1 VGLL2 VHL VSX1 VSX2 WBP11 WT1 WWP1 WWTR1 XAB2 XBP1 XPC XRCC3 XRCC5 XRCC6 YAF2 YBX1 YEATS4 YTHDC1 YY1 YY2 ZBED1 ZBTB11 ZBTB12 ZBTB14 ZBTB16 ZBTB17 ZBTB18 ZBTB2 ZBTB22 ZBTB24 ZBTB25 ZBTB3 ZBTB32 ZBTB33 ZBTB38 ZBTB43 ZBTB45 ZBTB48 ZBTB49 ZBTB5 ZBTB6 ZBTB7A ZBTB7B ZBTB7C ZDHHC16 ZDHHC6 ZDHHC7 ZEB1 ZEB2 ZFHX3 ZFP2 ZFP36 ZFP36L1 ZFP64 ZFP91 ZFPL1 ZFPM1 ZFPM2 ZFX ZHX1 ZHX2 ZHX3 ZIC1 ZIC2 ZIC3 ZIC4 ZKSCAN3 ZMYM2 ZMYND11 ZNF10 ZNF101 ZNF107 ZNF136 ZNF142 ZNF143 ZNF146 ZNF148 ZNF155 ZNF160 ZNF165 ZNF174 ZNF175 ZNF197 ZNF20 ZNF202 ZNF205 ZNF208 ZNF217 ZNF219 ZNF224 ZNF227 ZNF232 ZNF239 ZNF24 ZNF250 ZNF263 ZNF267 ZNF274 ZNF276 ZNF277 ZNF281 ZNF282 ZNF287 ZNF300 ZNF334 ZNF335 ZNF337 ZNF33A ZNF341 ZNF35 ZNF350 ZNF354A ZNF382 ZNF383 ZNF384 ZNF396 ZNF397 ZNF398 ZNF408 ZNF41 ZNF410 ZNF417 ZNF423 ZNF426 ZNF439 ZNF44 ZNF440 ZNF444 ZNF446 ZNF451 ZNF461 ZNF467 ZNF471 ZNF473 ZNF488 ZNF496 ZNF510 ZNF524 ZNF557 ZNF558 ZNF559 ZNF580 ZNF581 ZNF585B ZNF587 ZNF589 ZNF592 ZNF593 ZNF628 ZNF638 ZNF639 ZNF646 ZNF652 ZNF653 ZNF655 ZNF670 ZNF675 ZNF679 ZNF689 ZNF691 ZNF7 ZNF707 ZNF709 ZNF713 ZNF74 ZNF740 ZNF75A ZNF76 ZNF764 ZNF784 ZNF8 ZNF83 ZNF91 ZNFX1 ZNHIT3 ZRANB2 ZSCAN16 ZSCAN21 ZSCAN26 ZSCAN4
Column: Table_9.XLSX-Sheet1-TFname
Caption: Click here for additional data file

Genes (16): CCL22 CD74 CD83 CD86 CHI3L1 CIITA COL4A2 CXCL10 CXCL8 FN1 GAPDH IL6 IRF8 RPL13A RPL32 SPARC
Column: Table_2.XLSX-Primer_list_for_RT-qPCR-Gene
Caption: Click here for additional data file

Paper: PMC7527415 (part 2 of 2)
